Paper: PMC12043471
Source: Rummagene, which extracts columns of genes from supplementary tables. Genes are given as human symbols even where the study used another organism, and not in the table's order.

Column: fendo-16-1561142.nxml-Table_1-Gene
Genes (11): APLN, ARHGAP22, ARHGAP24, CFH, EDN1, EFNA1, EFNB2, JAK1, LEPR, RHOB, SMAD1
